Paper: PMC5876455
Gene lists read by software from the paper's tables and supplementary files (Rummagene). Names were converted to human gene symbols, whatever the organism studied; row order is not kept.

Column: ol-15-05-6241.nxml--Unnamed_0
Caption: would be expected, as molecular similarities between medulloblastoma tumors of all types are inevitable (**Table III**)  Potential therapeutic targets in medulloblastoma tumors, including the top ten upregulated and downregulated differentially expressed genes in the 5 subgroups of medulloblastomaGene symbolSOX11LHX2KIAA0101TOP2ATMSB15A/BDACH1SOX4RRM2IGFBPL1ITPR1SYT1SPHKAPPDE1ACDR1CBLN3CRTAMCALB1PVALBGABRA6
Genes (17): CALB1, SYT1, ITPR1, PVALB, SPHKAP, DACH1, TOP2A, CRTAM, GABRA6, CBLN3, RRM2, LHX2, PDE1A, SOX4, PCLAF, SOX11, IGFBPL1

Column: ol-15-05-6241.nxml--Gene_symbol
Genes (36): CRX, GALNT14, RP1, PRSS12, ZNF385B, CNTN3, GLCCI1, IGSF11, PTPN13, SST, ABCA4, CABP5, NR2E3, TAFA4, PDC, RASGRF2, HYCC1, GNGT2, BCL11B, TOX3, RCVRN, PDE6H, PLXDC1, SHROOM2, CDHR1, NRL, MPP4, LAPTM4B, ANO2, AIPL1, SLC1A7, SNCAIP, IMPG2, RD3, KCNIP4, GALNT10
